Paper: PMC8739991
Gene lists read by software from the paper's tables and supplementary files (Rummagene). Names were converted to human gene symbols, whatever the organism studied; row order is not kept.

Column: 12882_2021_Article_2645.nxml--Gene_name
Caption: entire ROC curve analysis of studied genes are shown in Fig. 3 and Table **2**  The AUC, p value, cut-off value, sensitivity and specificity of studied genesIL-27IL-27R (WSX-1)IFN-γTNF-αTNFR1TNFR2IRF3IRF7TLR3TLR4
Genes (6): IRF7, TLR4, GAPDH, IRF3, IL27, TLR3

Column: 12882_2021_Article_2645.nxml--Gene_Name
Genes (7): IL27, TLR4, TLR3, IRF3, IRF7, TNFRSF1B, TNFRSF1A
